Source: Rummagene, which extracts columns of genes from supplementary tables. Genes are given as human symbols even where the study used another organism, and not in the table's order.

Genes (1506): A2M, ABCA1, ABCG1, ABHD12, ABHD3, ABL2, ACAP1, ACBD3, ACOT13, ACOT7, ACP2, ACP5, ACSL1, ACSL3, ACTB, ACTG1, ACTN4, ACTR3, ADA2, ADAM19, ADAM28, ADAM8, ADAM9, ADAP2, ADAR, ADM, AHNAK, AHSA1, AIF1, AKAP13, AKAP9, AKNA, AKR1A1, AKR1B1, ALCAM, ALDH1A1, ALDH2, ALOX5AP, AMD1, AMDHD2, AMPD2, ANKRD11, ANKRD12, ANKRD36, ANKRD36C, ANP32B, ANP32E, ANPEP, ANXA1, ANXA2, ANXA4, ANXA5, ANXA6, AP1S2, AP2S1, APBB1IP, APLP2, APMAP, APOBEC3C, APOBEC3G, APOC1, APOE, APOL1, APOL2, APOL3, APOL6, APRT, AQP9, ARAP2, AREG, ARF5, ARF6, ARFGAP2, ARGLU1, ARHGAP18, ARHGAP5, ARHGEF1, ARID3A, ARID4B, ARID5A, ARID5B, ARL4A, ARL4C, ARL6IP1, ARPC1B, ARPC2, ARRB2, ASAH1, ASGR1, ATF3, ATF5, ATF7IP, ATG2A, ATG3, ATOX1, ATP13A3, ATP1B1, ATP1B3, ATP2A2, ATP2B1, ATP5F1D, ATP5IF1, ATP5MC2, ATP5MG, ATP5MJ, ATP6AP1, ATP6AP2, ATP6V0B, ATP6V0E1, ATP6V1A, ATP6V1B2, ATP6V1F, ATRX, ATXN7, AVPI1, AXL, B2M, B4GALT1, B4GALT5, BACH1, BAG3, BAIAP2, BAK1, BANP, BAZ1A, BBLN, BCAP31, BCL11B, BCL2A1, BCL2L11, BCL3, BCL7A, BCLAF1, BDP1, BEX3, BID, BIN2, BIRC2, BIRC3, BLOC1S6, BLVRA, BLVRB, BMP2K, BNIP3L, BRD2, BRD7, BRI3, BRK1, BST2, BTF3, BTG1, BTN3A2, BUB3, BUD23, BZW1, C12orf57, C12orf75, C16orf54, C1QA, C1QB, C1QBP, C1QC, C1orf54, C3, C3AR1, C5AR1, C6orf62, C9orf72, C9orf78, CACYBP, CALHM6, CALM1, CALM3, CALR, CAMK2D, CAP1, CAPG, CAPZA1, CARD16, CARHSP1, CASP4, CASP8, CAST, CAT, CBR1, CBX6, CCDC107, CCDC12, CCDC50, CCL2, CCL20, CCL21, CCL3, CCL4, CCL5, CCND1, CCND2, CCND3, CCNH, CCNI, CCNL1, CCR7, CCSER2, CCT2, CD14, CD151, CD164, CD2, CD247, CD27, CD36, CD37, CD38, CD3D, CD3E, CD3G, CD4, CD40, CD44, CD47, CD48, CD52, CD53, CD55, CD59, CD6, CD63, CD68, CD69, CD7, CD72, CD74, CD81, CD82, CD83, CD8A, CD9, CD93, CD96, CD99, CDC37, CDC42SE1, CDC42SE2, CDK2AP1, CDK2AP2, CDKN1A, CDV3, CEBPB, CEBPD, CEBPZ, CELF2, CEMIP2, CFD, CFL1, CFLAR, CFP, CGAS, CHCHD10, CHCHD2, CHD1, CHD4, CHD9, CHLSN, CHMP1B, CHMP5, CHORDC1, CHPT1, CHST12, CIAO2A, CIB1, CIMAP1B, CIRBP, CIRSR, CISD2, CISD3, CITED2, CKLF, CKS1B, CKS2, CLEC11A, CLEC2B, CLEC7A, CLIC3, CLK1, CLN8, CLTA, CLU, CMC1, CMC2, CMTM6, CNDP2, CNN2, CNOT4, CNOT6L, COL1A1, COL3A1, COMMD6, COMT, COPE, CORO1A, COTL1, COX19, COX4I1, COX5A, COX7B, COX8A, CPEB4, CPM, CPNE3, CPVL, CRADD, CREG1, CREM, CRIP1, CSNK1D, CST3, CST7, CSTA, CSTB, CTDSP1, CTNNB1, CTSA, CTSB, CTSC, CTSD, CTSL, CTSS, CTSW, CTSZ, CXCL16, CXCL2, CXCL3, CXCL8, CXCR4, CXXC5, CYB5A, CYBB, CYCS, CYP27A1, CYRIA, CYRIB, CYTH1, CYTIP, DAB2, DAD1, DAPP1, DBI, DBNL, DDAH2, DDIT4, DDRGK1, DDX18, DDX21, DDX24, DDX3X, DEDD2, DEFB1, DEGS1, DENND10, DENND1B, DHX36, DMXL2, DNAJA1, DNAJA4, DNAJB1, DNAJB4, DNAJB6, DNAJB9, DNAJC1, DNAJC15, DNAJC4, DNASE2, DNPH1, DPP7, DRAM2, DTX3L, DUSP1, DUSP2, DUSP4, DUSP5, DUSP6, DUT, EEF1A1, EEF1B2, EEF1D, EEF2, EFHD2, EGR1, EHD1, EIF1, EIF3E, EIF3F, EIF3H, EIF3I, EIF3L, EIF4A3, EIF5B, EIF6, ELF1, ELL2, ELOB, EMB, EMD, EML4, EMP3, ENG, ENO1, ENSA, ENTPD1, EPHX1, EPSTI1, ERC2, ERN1, ERO1A, ETF1, ETS1, ETS2, ETV3, ETV5, EVL, EWSR1, EZR, FABP5, FAM107B, FAM110A, FAM133B, FAM177A1, FAM50A, FAU, FBL, FBP1, FCER1G, FCGR2A, FCGR2B, FCGR3A, FCGRT, FGG, FGL2, FGR, FKBP11, FKBP15, FKBP4, FLNA, FMNL1, FMNL2, FN1, FNBP1, FNBP4, FNDC3B, FNIP2, FOS, FOSB, FOSL2, FOXO3, FOXP1, FRMD4A, FTH1, FTL, FUCA1, FUS, FXYD5, FYB1, FYN, G0S2, G3BP2, GAA, GABARAP, GABARAPL1, GABARAPL2, GADD45A, GADD45B, GADD45G, GALM, GBP1, GBP2, GBP3, GBP4, GBP5, GCC2, GCH1, GCHFR, GDI2, GIMAP1, GIMAP4, GIMAP5, GIMAP7, GK, GLMP, GLO1, GLRX, GLUL, GM2A, GMFG, GNA15, GNB4, GNG2, GNG7, GNLY, GNPDA1, GNS, GOLGB1, GPAA1, GPCPD1, GPR137B, GPR157, GPR183, GPR35, GPR65, GPX1, GPX4, GRINA, GRN, GSDMD, GSN, GSPT1, GSTO1, GSTP1, GTF2B, GTF2H5, GTF3C6, GUK1, GYPC, GZMA, GZMB, GZMH, GZMK, GZMM, H2AC18, H2AX, H2AZ1, H2AZ2, H3-3A, H3-3B, H4C3, HACD4, HAPLN3, HAVCR2, HBEGF, HCST, HECA, HERPUD1, HES1, HES4, HEXA, HEXB, HGSNAT, HIC1, HIF1A, HIGD2A, HINT1, HIPK1, HLA-A, HLA-B, HLA-C, HLA-DMA, HLA-DMB, HLA-DOA, HLA-DPA1, HLA-DPB1, HLA-DQA1, HLA-DQB1, HLA-DRA, HLA-DRB1, HLA-DRB5, HLA-E, HLA-F, HM13, HMGA1, HMGB1, HMGB2, HMGN1, HMGN2, HMOX1, HNMT, HNRNPA0, HNRNPA1, HNRNPA2B1, HNRNPAB, HNRNPDL, HNRNPF, HNRNPH1, HNRNPK, HNRNPM, HNRNPUL1, HOPX, HPRT1, HS3ST1, HSD17B12, HSP90AA1, HSP90AB1, HSP90B1, HSPA1A, HSPA1B, HSPA5, HSPA6, HSPA8, HSPB1, HSPD1, HSPE1, HSPH1, ICAM1, ICAM3, ID1, ID2, ID3, IDH1, IDH2, IDI1, IDS, IER2, IER3, IER5, IFI16, IFI27, IFI30, IFI35, IFI44L, IFI6, IFIH1, IFIT1, IFIT2, IFIT3, IFITM1, IFITM2, IFITM3, IFRD1, IGFBP7, IGLL5, IGSF6, IL18, IL18BP, IL1B, IL1R2, IL1RN, IL2RB, IL2RG, IL32, IL4I1, IL4R, IL7R, ILF2, INSIG1, IRAK3, IRF1, IRF2BP2, IRF4, IRF7, IRF8, ISCU, ISG15, ISG20, ITGB7, ITM2A, ITM2B, ITM2C, ITPRIP, ITPRIPL2, IVNS1ABP, JAK1, JAML, JARID2, JCHAIN, JMJD6, JPT1, JUN, JUNB, JUND, KCNK6, KCNMA1, KCNMB1, KCTD12, KCTD20, KDELR1, KHDRBS1, KLF10, KLF2, KLF3, KLF4, KLF6, KLRB1, KMT2E, KPNA2, KRT19, KRT7, KYNU, LACTB, LAG3, LAIR1, LAMP1, LAMP2, LAMTOR4, LAP3, LAPTM4A, LAPTM5, LAT, LBH, LCK, LCP2, LDHA, LDHB, LDLRAD4, LEPROTL1, LGALS3, LGALS3BP, LGMN, LHFPL2, LIMD2, LIMS1, LIPA, LITAF, LMBR1L, LMNA, LMNB1, LMO4, LPAR6, LPCAT1, LPIN1, LPIN2, LPXN, LRPAP1, LRRFIP1, LSM14A, LSM4, LSM5, LSM7, LSP1, LST1, LTA4H, LTB, LTC4S, LUZP1, LY6E, LY86, LY96, LYAR, LYN, LYRM4, LYSMD2, LYST, LYZ, M6PR, MACROH2A1, MAF, MAFB, MALT1, MAP2K3, MAP3K13, MAP3K8, MAP4K1, MARCKS, MARCKSL1, MAT2A, MAT2B, MATR3, MBNL1, MBP, MCL1, MCOLN1, MCUR1, MDK, MDM4, ME2, MEAF6, MED10, MEF2C, MESD, METRNL, METTL9, MFSD1, MFSD11, MGAT4A, MGLL, MGP, MGST3, MIER1, MILR1, MMP14, MMP19, MOB1A, MOB3A, MPC2, MPHOSPH6, MPP1, MRC1, MRPL18, MRPL41, MRPL54, MRPL55, MRPS6, MS4A4A, MS4A6A, MS4A7, MSRB2, MT-ATP6, MT-CO1, MT-CO2, MT-CO3, MT-CYB, MT-ND1, MT-ND2, MT-ND3, MT-ND4, MT-ND5, MT1E, MT1F, MT1G, MT1X, MT2A, MTDH, MTHFD2, MX1, MXD1, MYADM, MYL12A, MYLIP, MYO1G, MZT2A, MZT2B, N4BP2L1, N4BP2L2, NAA50, NAAA, NACA, NAGK, NAMPT, NAP1L1, NAP1L4, NAPRT, NBN, NBPF10, NBPF15, NCEH1, NCF1, NCF2, NCOR1, NDEL1, NDRG2, NDUFS5, NDUFS6, NEK6, NENF, NET1, NEU1, NFE2L2, NFKB2, NFKBIA, NFKBID, NFKBIZ, NHERF1, NHLRC3, NHP2, NINJ1, NIPBL, NKG7, NKTR, NMI, NMT1, NNMT, NOP10, NOP53, NOP58, NOPCHAP1, NPC2, NPL, NPM1, NR1H3, NR3C1, NR4A1, NR4A2, NR4A3, NRARP, NRG1, NRP1, NRP2, NSD3, NSMCE3, NT5C3A, NTAN1, NUB1, NUCB1, NUCKS1, NUCLEOLIN, NUDT3, NUMB, NUP214, NUPR1, NXT1, OAS1, OASL, OAZ1, OCIAD2, ODF2L, OFD1, OGA, OPTN, ORAI1, ORAI2, OS9, OSBPL8, OSM, OTUD1, OTULINL, OXSR1, P2RX4, P4HA1, P4HB, PABPC1, PABPC4, PAK1, PARK7, PARP14, PAXX, PBXIP1, PCBP1, PCBP2, PCNA, PCSK7, PDCD4, PDE4A, PDE4B, PDE4D, PDE7A, PDK4, PDXK, PEBP1, PEPD, PERP, PET100, PFDN5, PFKFB3, PFN1, PGLS, PHACTR1, PHACTR4, PHLDA1, PIK3IP1, PIK3R1, PILRA, PIM2, PIM3, PKIB, PLA2G15, PLAAT4, PLAC8, PLAUR, PLD3, PLEKHO1, PLIN2, PLK3, PLP2, PLSCR1, PLTP, PLXDC2, PMAIP1, PMP22, PNISR, PNN, PNP, PNPLA8, POLE4, POLR1F, POLR2L, POMP, PON2, PPA1, PPIF, PPM1G, PPP1CB, PPP1R14A, PPP1R18, PPP2R5C, PPT1, PRDM1, PRDM11, PRDX1, PRDX2, PRELID1, PRF1, PRKCH, PRKX, PRMT1, PRMT2, PRMT9, PRNP, PRP4K, PRPF38B, PRRC2C, PRXL2A, PSAP, PSMA3, PSMA4, PSMB8, PSMB9, PSME2, PSME3IP1, PSTPIP2, PTGER2, PTGER4, PTGES3, PTMA, PTMS, PTP4A2, PTPN1, PTPN22, PTPN6, PTPN7, PTPRC, PTPRCAP, PTPRE, PTRHD1, PTTG1, PWP1, QKI, RAB10, RAB11FIP1, RAB13, RAB27A, RAB32, RAB8A, RAC1, RAC2, RACK1, RALA, RALGAPA1, RALY, RAN, RANBP1, RAP2B, RAPGEF1, RARRES2, RASGEF1B, RASGRP3, RASSF4, RASSF5, RB1, RBBP6, RBL2, RBM25, RBM3, RBM39, RBM5, RDX, RECQL, REEP5, REL, RENBP, RGCC, RGS1, RGS10, RGS11, RHOB, RHOC, RHOF, RHOG, RHOH, RILPL2, RIN3, RIPK2, RNASE1, RNASET2, RNF125, RNF13, RNF130, RNF141, RNF167, RNF19A, RNF213, RNMT, ROCK1, RORA, RPA3, RPL10, RPL10A, RPL11, RPL12, RPL13, RPL13A, RPL14, RPL15, RPL17, RPL18, RPL18A, RPL19, RPL21, RPL22, RPL23, RPL23A, RPL24, RPL26, RPL27, RPL27A, RPL28, RPL29, RPL3, RPL30, RPL31, RPL32, RPL34, RPL35, RPL35A, RPL36, RPL36A, RPL36AL, RPL37, RPL37A, RPL38, RPL39, RPL4, RPL41, RPL5, RPL6, RPL7, RPL7A, RPL8, RPL9, RPLP0, RPLP1, RPLP2, RPN2, RPS10, RPS11, RPS12, RPS13, RPS14, RPS15, RPS15A, RPS16, RPS18, RPS19, RPS2, RPS21, RPS23, RPS24, RPS25, RPS26, RPS27, RPS27A, RPS27L, RPS28, RPS29, RPS3, RPS3A, RPS4X, RPS5, RPS6, RPS7, RPS8, RPS9, RPSA, RPSA2, RRAGC, RSAD2, RSBN1, RSRC2, RSRP1, RTN3, RUNX1, RUNX3, RXRA, S100A10, S100A11, S100A13, S100A2, S100A4, S100A6, S100A8, S100A9, S100B, S1PR4, SAMD9L, SAMSN1, SARAF, SAT1, SATB1, SBNO1, SC5D, SCARB2, SCD, SCO2, SCPEP1, SDC3, SDCBP, SDSL, SEC11C, SEC61B, SEC62, SECTM1, SELENOK, SELENOP, SELENOW, SELL, SELPLG, SEMA7A, SEPHS2, SEPTIN1, SEPTIN6, SEPTIN7, SEPTIN9, SERBP1, SERP1, SERPINA1, SERPINB1, SERPINB11, SERPINB9, SERPINF1, SERPING1, SERPINH1, SET, SF1, SF3B2, SGK1, SH2D1A, SH2D2A, SH3BGRL, SH3BGRL3, SH3KBP1, SIAH2, SIK1, SIRAL2, SKAP1, SKAP2, SKIL, SLA, SLAMF7, SLC11A1, SLC15A3, SLC1A4, SLC20A1, SLC25A19, SLC25A33, SLC25A37, SLC25A5, SLC25A6, SLC2A3, SLC30A1, SLC31A1, SLC38A1, SLC38A11, SLC38A2, SLC38A6, SLC3A2, SLC40A1, SLC43A2, SLC66A3, SLC7A5, SLC7A7, SLCO2B1, SLFN5, SLPI, SMC4, SMCHD1, SMCO4, SMDT1, SMIM30, SMPDL3A, SMS, SNAP23, SNRNP200, SNRNP25, SNRPB, SNRPD1, SNX10, SNX2, SNX24, SNX3, SNX6, SNX9, SOAT1, SOCS1, SOCS3, SOD2, SON, SP100, SP110, SP140, SP3, SPAG9, SPARC, SPATA13, SPATS2L, SPINT2, SPN, SPOCK2, SPP1, SPPL2A, SPRED1, SPSB3, SPTAN1, SPTY2D1, SQOR, SRA1, SREK1, SRGN, SRM, SRRM1, SRSF11, SRSF2, SRSF3, SRSF5, SRSF7, SS18L2, SSB, SSRP1, ST8SIA4, STAB1, STAG1, STAG2, STARD7, STAT1, STAT2, STAT4, STK10, STK17A, STK17B, STK4, STMN1, STOM, STX11, STX4, STXBP2, SUB1, SULF2, SULT1A1, SUN2, SUSD3, SVIP, SYAP1, SYF2, SYNE2, SYNGR2, SYTL3, TACC1, TACSTD2, TAF7, TAGAP, TAGLN2, TANK, TAP1, TAPBP, TAX1BP3, TBC1D10C, TBCA, TBXAS1, TCN2, TCOF1, TCP1, TCTN3, TDP2, TENT4B, TENT5A, TENT5C, TERF2IP, TES, TEX264, TFRC, TGFBI, TGOLN2, THAP2, THBD, THBS1, THEMIS2, TIMM10, TIMP1, TIMP2, TIPARP, TKT, TLE4, TLE5, TLR4, TM2D2, TMA7, TMBIM6, TMED10, TMED9, TMEM107, TMEM109, TMEM147, TMEM14C, TMEM167A, TMEM176A, TMEM176B, TMEM219, TMEM256, TMEM273, TMEM37, TMEM59, TMEM70, TMSB10, TMSB4X, TMX4, TNF, TNFAIP2, TNFAIP3, TNFAIP8, TNFRSF14, TNFRSF1B, TNFSF10, TNFSF12, TNFSF13B, TNRC6B, TOB1, TOMM7, TPGS1, TPM3, TPM4, TPMT, TPP1, TPR, TPT1, TRA2B, TRABD, TRAF4, TRAT1, TRIM22, TRIM69, TRMT112, TRMT6, TSC22D2, TSC22D3, TSEN34, TSEN54, TSLIG1, TSPAN4, TSPO, TSPYL1, TSPYL2, TSTD1, TTC3, TTC39C, TUBA1A, TUBA1B, TUBA1C, TUBA4A, TUBB, TUT4, TXN, TXNIP, TYMP, TYROBP, UBA52, UBB, UBC, UBD, UBE2E2, UBE2L6, UBE2N, UBE2S, UCP2, UGCG, UNC93B1, UPF2, UPP1, UQCR10, UQCRB, USP15, USP34, USP36, USP47, VAMP2, VAMP5, VASP, VAT1, VCAN, VDAC2, VDR, VEGFA, VIM, VMO1, VMP1, VOPP1, VPS35, VPS37B, WARS1, WAS, WDR33, WDR45B, WDR74, WIPF1, WIPF2, WSB1, WTAP, WWP1, XAF1, XCL2, XRCC6, YBX3, YME1L1, YPEL5, YTHDC1, YWHAH, YWHAQ, ZBED11, ZC3H12A, ZC3HAV1, ZEB2, ZFAND2A, ZFAND2B, ZFAND5, ZFP36, ZFP36L1, ZFP36L2, ZNF292, ZNF331, ZNF451, ZNF830, ZRANB2
Column: DataSheet_3.csv--Unnamed_0
Caption: 5E . All the differentially expressed marker genes in each cluster are shown in **Supplementary Table 3**  Click here for additional data file

Genes (1498): A2M, ABCA1, ABCG1, ABHD12, ABHD3, ABL2, ACAP1, ACBD3, ACOT13, ACOT7, ACP2, ACP5, ACSL1, ACSL3, ACTB, ACTG1, ACTN4, ACTR3, ADA2, ADAM19, ADAM28, ADAM8, ADAM9, ADAP2, ADAR, ADM, AHNAK, AHSA1, AIF1, AKAP13, AKAP9, AKNA, AKR1A1, AKR1B1, ALCAM, ALDH1A1, ALDH2, ALOX5AP, AMD1, AMDHD2, AMPD2, ANKRD11, ANKRD12, ANKRD36, ANKRD36C, ANP32B, ANP32E, ANPEP, ANXA1, ANXA2, ANXA4, ANXA5, ANXA6, AP1S2, AP2S1, APBB1IP, APLP2, APMAP, APOBEC3C, APOBEC3G, APOC1, APOE, APOL1, APOL2, APOL3, APOL6, APRT, AQP9, ARAP2, AREG, ARF5, ARF6, ARFGAP2, ARGLU1, ARHGAP18, ARHGAP5, ARHGEF1, ARID3A, ARID4B, ARID5A, ARID5B, ARL4A, ARL4C, ARL6IP1, ARPC1B, ARPC2, ARRB2, ASAH1, ASGR1, ATF3, ATF5, ATF7IP, ATG2A, ATG3, ATOX1, ATP13A3, ATP1B1, ATP1B3, ATP2A2, ATP2B1, ATP5F1D, ATP5IF1, ATP5MC2, ATP5MG, ATP5MJ, ATP6AP1, ATP6AP2, ATP6V0B, ATP6V0E1, ATP6V1A, ATP6V1B2, ATP6V1F, ATRX, ATXN7, AVPI1, AXL, B2M, B4GALT1, B4GALT5, BACH1, BAG3, BAIAP2, BAK1, BANP, BAZ1A, BBLN, BCAP31, BCL11B, BCL2A1, BCL2L11, BCL3, BCL7A, BCLAF1, BDP1, BEX3, BID, BIN2, BIRC2, BIRC3, BLOC1S6, BLVRA, BLVRB, BMP2K, BNIP3L, BRD2, BRD7, BRI3, BRK1, BST2, BTF3, BTG1, BTN3A2, BUB3, BUD23, BZW1, C12orf57, C12orf75, C16orf54, C1QA, C1QB, C1QBP, C1QC, C1orf54, C3, C3AR1, C5AR1, C6orf62, C9orf72, C9orf78, CACYBP, CALHM6, CALM1, CALM3, CALR, CAMK2D, CAP1, CAPG, CAPZA1, CARD16, CARHSP1, CASP4, CASP8, CAST, CAT, CBR1, CBX6, CCDC107, CCDC12, CCDC50, CCL2, CCL20, CCL3, CCL4, CCL5, CCND1, CCND2, CCND3, CCNH, CCNI, CCNL1, CCR7, CCSER2, CCT2, CD14, CD151, CD164, CD2, CD247, CD27, CD36, CD37, CD38, CD3D, CD3E, CD3G, CD4, CD40, CD44, CD47, CD48, CD52, CD53, CD55, CD59, CD6, CD63, CD68, CD69, CD7, CD72, CD74, CD81, CD82, CD83, CD8A, CD9, CD93, CD96, CD99, CDC37, CDC42SE1, CDC42SE2, CDK2AP1, CDK2AP2, CDKN1A, CDV3, CEBPB, CEBPD, CEBPZ, CELF2, CEMIP2, CFD, CFL1, CFLAR, CFP, CGAS, CHCHD10, CHCHD2, CHD1, CHD4, CHD9, CHLSN, CHMP1B, CHMP5, CHORDC1, CHPT1, CHST12, CIAO2A, CIB1, CIMAP1B, CIRBP, CIRSR, CISD2, CISD3, CITED2, CKLF, CKS1B, CKS2, CLEC11A, CLEC2B, CLEC7A, CLIC3, CLK1, CLN8, CLTA, CLU, CMC1, CMC2, CMTM6, CNDP2, CNN2, CNOT4, CNOT6L, COL1A1, COL3A1, COMMD6, COMT, COPE, CORO1A, COTL1, COX19, COX4I1, COX5A, COX7B, COX8A, CPEB4, CPM, CPNE3, CPVL, CRADD, CREG1, CREM, CRIP1, CSNK1D, CST3, CST7, CSTA, CSTB, CTDSP1, CTNNB1, CTSA, CTSB, CTSC, CTSD, CTSL, CTSS, CTSW, CTSZ, CXCL16, CXCL2, CXCL3, CXCL8, CXCR4, CXXC5, CYB5A, CYBB, CYCS, CYP27A1, CYRIA, CYRIB, CYTH1, CYTIP, DAB2, DAD1, DAPP1, DBI, DBNL, DDAH2, DDIT4, DDRGK1, DDX18, DDX21, DDX24, DDX3X, DEDD2, DEFB1, DEGS1, DENND10, DENND1B, DHX36, DMXL2, DNAJA1, DNAJA4, DNAJB1, DNAJB4, DNAJB6, DNAJB9, DNAJC1, DNAJC15, DNAJC4, DNASE2, DNPH1, DPP7, DRAM2, DTX3L, DUSP1, DUSP2, DUSP4, DUSP5, DUSP6, DUT, EEF1A1, EEF1B2, EEF1D, EEF2, EFHD2, EGR1, EHD1, EIF1, EIF3E, EIF3F, EIF3H, EIF3I, EIF3L, EIF4A3, EIF5B, EIF6, ELF1, ELL2, ELOB, EMB, EMD, EML4, EMP3, ENG, ENO1, ENSA, ENTPD1, EPHX1, EPSTI1, ERN1, ERO1A, ETF1, ETS1, ETS2, ETV3, ETV5, EVL, EWSR1, EZR, FABP5, FAM107B, FAM110A, FAM133B, FAM177A1, FAM50A, FAU, FBL, FBP1, FCER1G, FCGR2A, FCGR2B, FCGR3A, FCGRT, FGG, FGL2, FGR, FKBP11, FKBP15, FKBP4, FLNA, FMNL1, FMNL2, FN1, FNBP1, FNBP4, FNDC3B, FNIP2, FOS, FOSB, FOSL2, FOXO3, FOXP1, FRMD4A, FTH1, FTL, FUCA1, FUS, FXYD5, FYB1, FYN, G0S2, G3BP2, GAA, GABARAP, GABARAPL1, GABARAPL2, GADD45A, GADD45B, GADD45G, GALM, GBP1, GBP2, GBP3, GBP4, GBP5, GCC2, GCH1, GCHFR, GDI2, GIMAP1, GIMAP4, GIMAP5, GIMAP7, GK, GLMP, GLO1, GLRX, GLUL, GM2A, GMFG, GNA15, GNB4, GNG2, GNG7, GNLY, GNPDA1, GNS, GOLGB1, GPCPD1, GPR137B, GPR157, GPR183, GPR35, GPR65, GPX1, GPX4, GRINA, GRN, GSDMD, GSN, GSPT1, GSTO1, GSTP1, GTF2B, GTF2H5, GTF3C6, GUK1, GYPC, GZMA, GZMB, GZMH, GZMK, GZMM, H2AC18, H2AX, H2AZ1, H2AZ2, H3-3A, H3-3B, H4C3, HACD4, HAPLN3, HAVCR2, HBEGF, HCST, HECA, HERPUD1, HES1, HES4, HEXA, HEXB, HGSNAT, HIC1, HIF1A, HIGD2A, HINT1, HIPK1, HLA-A, HLA-B, HLA-C, HLA-DMA, HLA-DMB, HLA-DOA, HLA-DPA1, HLA-DPB1, HLA-DQA1, HLA-DQB1, HLA-DRA, HLA-DRB1, HLA-DRB5, HLA-E, HLA-F, HM13, HMGA1, HMGB1, HMGB2, HMGN1, HMGN2, HMOX1, HNMT, HNRNPA0, HNRNPA1, HNRNPA2B1, HNRNPAB, HNRNPDL, HNRNPF, HNRNPH1, HNRNPK, HNRNPM, HNRNPUL1, HOPX, HPRT1, HS3ST1, HSD17B12, HSP90AA1, HSP90AB1, HSP90B1, HSPA1A, HSPA1B, HSPA5, HSPA6, HSPA8, HSPB1, HSPD1, HSPE1, HSPH1, ICAM1, ICAM3, ID1, ID2, ID3, IDH1, IDH2, IDI1, IDS, IER2, IER3, IER5, IFI16, IFI27, IFI30, IFI35, IFI44L, IFI6, IFIH1, IFIT1, IFIT2, IFIT3, IFITM1, IFITM2, IFITM3, IFRD1, IGFBP7, IGLL5, IGSF6, IL18, IL18BP, IL1B, IL1R2, IL1RN, IL2RB, IL2RG, IL32, IL4I1, IL4R, IL7R, ILF2, INSIG1, IRAK3, IRF1, IRF2BP2, IRF4, IRF7, IRF8, ISCU, ISG15, ISG20, ITGB7, ITM2A, ITM2B, ITM2C, ITPRIP, ITPRIPL2, IVNS1ABP, JAK1, JAML, JARID2, JCHAIN, JMJD6, JPT1, JUN, JUNB, JUND, KCNK6, KCNMA1, KCNMB1, KCTD12, KCTD20, KDELR1, KHDRBS1, KLF10, KLF2, KLF3, KLF4, KLF6, KLRB1, KMT2E, KPNA2, KRT19, KRT7, KYNU, LACTB, LAG3, LAIR1, LAMP1, LAMP2, LAMTOR4, LAP3, LAPTM4A, LAPTM5, LAT, LBH, LCK, LCP2, LDHA, LDHB, LDLRAD4, LEPROTL1, LGALS3, LGALS3BP, LGMN, LHFPL2, LIMD2, LIMS1, LIPA, LITAF, LMBR1L, LMNA, LMNB1, LMO4, LPAR6, LPCAT1, LPIN1, LPIN2, LPXN, LRPAP1, LRRFIP1, LSM14A, LSM4, LSM5, LSM7, LSP1, LST1, LTA4H, LTB, LTC4S, LUZP1, LY6E, LY86, LY96, LYAR, LYN, LYRM4, LYSMD2, LYST, LYZ, M6PR, MACROH2A1, MAF, MAFB, MALT1, MAP2K3, MAP3K13, MAP3K8, MAP4K1, MARCKS, MARCKSL1, MAT2A, MAT2B, MATR3, MBNL1, MBP, MCL1, MCOLN1, MCUR1, MDK, MDM4, ME2, MEAF6, MED10, MEF2C, MESD, METRNL, METTL9, MFSD1, MGAT4A, MGLL, MGP, MGST3, MIER1, MILR1, MMP14, MMP19, MOB1A, MOB3A, MPC2, MPHOSPH6, MPP1, MRC1, MRPL18, MRPL41, MRPL54, MRPL55, MRPS6, MS4A4A, MS4A6A, MS4A7, MSRB2, MT-ATP6, MT-CO1, MT-CO2, MT-CO3, MT-CYB, MT-ND1, MT-ND2, MT-ND3, MT-ND4, MT-ND5, MT1E, MT1F, MT1G, MT1X, MT2A, MTDH, MTHFD2, MX1, MXD1, MYADM, MYL12A, MYLIP, MYO1G, MZT2A, MZT2B, N4BP2L1, N4BP2L2, NAA50, NAAA, NACA, NAGK, NAMPT, NAP1L1, NAP1L4, NAPRT, NBN, NBPF10, NBPF15, NCEH1, NCF1, NCF2, NCOR1, NDEL1, NDRG2, NDUFS5, NDUFS6, NEK6, NENF, NET1, NEU1, NFE2L2, NFKB2, NFKBIA, NFKBID, NFKBIZ, NHERF1, NHLRC3, NHP2, NINJ1, NIPBL, NKG7, NKTR, NMI, NMT1, NNMT, NOP10, NOP53, NOP58, NOPCHAP1, NPC2, NPL, NPM1, NR1H3, NR3C1, NR4A1, NR4A2, NR4A3, NRARP, NRG1, NRP1, NRP2, NSD3, NSMCE3, NT5C3A, NTAN1, NUB1, NUCB1, NUCKS1, NUCLEOLIN, NUDT3, NUMB, NUP214, NUPR1, NXT1, OAS1, OASL, OAZ1, OCIAD2, ODF2L, OFD1, OGA, OPTN, ORAI1, ORAI2, OS9, OSBPL8, OSM, OTUD1, OTULINL, OXSR1, P2RX4, P4HA1, P4HB, PABPC1, PABPC4, PAK1, PARK7, PARP14, PAXX, PBXIP1, PCBP1, PCBP2, PCNA, PCSK7, PDCD4, PDE4A, PDE4B, PDE4D, PDE7A, PDK4, PDXK, PEBP1, PEPD, PERP, PET100, PFDN5, PFKFB3, PFN1, PGLS, PHACTR1, PHACTR4, PHLDA1, PIK3IP1, PIK3R1, PILRA, PIM2, PIM3, PKIB, PLA2G15, PLAAT4, PLAC8, PLAUR, PLD3, PLEKHO1, PLIN2, PLK3, PLP2, PLSCR1, PLTP, PLXDC2, PMAIP1, PMP22, PNISR, PNN, PNP, PNPLA8, POLE4, POLR1F, POLR2L, POMP, PON2, PPA1, PPIF, PPM1G, PPP1CB, PPP1R14A, PPP1R18, PPP2R5C, PPT1, PRDM1, PRDX1, PRDX2, PRELID1, PRF1, PRKCH, PRKX, PRMT1, PRMT2, PRMT9, PRNP, PRP4K, PRPF38B, PRRC2C, PRXL2A, PSAP, PSMA3, PSMA4, PSMB8, PSMB9, PSME2, PSME3IP1, PSTPIP2, PTGER2, PTGER4, PTGES3, PTMA, PTMS, PTP4A2, PTPN1, PTPN22, PTPN6, PTPN7, PTPRC, PTPRCAP, PTPRE, PTRHD1, PTTG1, PWP1, QKI, RAB10, RAB11FIP1, RAB13, RAB27A, RAB32, RAB8A, RAC1, RAC2, RACK1, RALA, RALGAPA1, RALY, RAN, RANBP1, RAP2B, RAPGEF1, RARRES2, RASGEF1B, RASGRP3, RASSF4, RASSF5, RB1, RBBP6, RBL2, RBM25, RBM3, RBM39, RBM5, RDX, RECQL, REEP5, REL, RENBP, RGCC, RGS1, RGS10, RHOB, RHOC, RHOF, RHOG, RHOH, RILPL2, RIN3, RIPK2, RNASE1, RNASET2, RNF125, RNF13, RNF130, RNF141, RNF167, RNF19A, RNF213, RNMT, ROCK1, RORA, RPA3, RPL10, RPL10A, RPL11, RPL12, RPL13, RPL13A, RPL14, RPL15, RPL17, RPL18, RPL18A, RPL19, RPL21, RPL22, RPL23, RPL23A, RPL24, RPL26, RPL27, RPL27A, RPL28, RPL29, RPL3, RPL30, RPL31, RPL32, RPL34, RPL35, RPL35A, RPL36, RPL36A, RPL36AL, RPL37, RPL37A, RPL38, RPL39, RPL4, RPL41, RPL5, RPL6, RPL7, RPL7A, RPL8, RPL9, RPLP0, RPLP1, RPLP2, RPN2, RPS10, RPS11, RPS12, RPS13, RPS14, RPS15, RPS15A, RPS16, RPS18, RPS19, RPS2, RPS21, RPS23, RPS24, RPS25, RPS26, RPS27, RPS27A, RPS27L, RPS28, RPS29, RPS3, RPS3A, RPS4X, RPS5, RPS6, RPS7, RPS8, RPS9, RPSA, RPSA2, RRAGC, RSAD2, RSBN1, RSRC2, RSRP1, RTN3, RUNX1, RUNX3, RXRA, S100A10, S100A11, S100A13, S100A2, S100A4, S100A6, S100A8, S100A9, S100B, S1PR4, SAMD9L, SAMSN1, SARAF, SAT1, SATB1, SBNO1, SC5D, SCARB2, SCD, SCO2, SCPEP1, SDC3, SDCBP, SDSL, SEC11C, SEC61B, SEC62, SECTM1, SELENOK, SELENOP, SELENOW, SELL, SELPLG, SEMA7A, SEPHS2, SEPTIN1, SEPTIN6, SEPTIN7, SEPTIN9, SERBP1, SERP1, SERPINA1, SERPINB1, SERPINB9, SERPINF1, SERPING1, SERPINH1, SET, SF1, SF3B2, SGK1, SH2D1A, SH2D2A, SH3BGRL, SH3BGRL3, SH3KBP1, SIAH2, SIK1, SIRAL2, SKAP1, SKAP2, SKIL, SLA, SLAMF7, SLC11A1, SLC15A3, SLC1A4, SLC20A1, SLC25A19, SLC25A33, SLC25A37, SLC25A5, SLC25A6, SLC2A3, SLC30A1, SLC31A1, SLC38A1, SLC38A2, SLC38A6, SLC3A2, SLC40A1, SLC43A2, SLC66A3, SLC7A5, SLC7A7, SLCO2B1, SLFN5, SLPI, SMC4, SMCHD1, SMCO4, SMDT1, SMIM30, SMPDL3A, SMS, SNAP23, SNRNP200, SNRNP25, SNRPB, SNRPD1, SNX10, SNX2, SNX24, SNX3, SNX6, SNX9, SOAT1, SOCS1, SOCS3, SOD2, SON, SP100, SP110, SP140, SP3, SPAG9, SPARC, SPATA13, SPATS2L, SPINT2, SPN, SPOCK2, SPP1, SPPL2A, SPRED1, SPSB3, SPTAN1, SPTY2D1, SQOR, SRA1, SREK1, SRGN, SRM, SRRM1, SRSF11, SRSF2, SRSF3, SRSF5, SRSF7, SS18L2, SSB, SSRP1, ST8SIA4, STAB1, STAG1, STAG2, STARD7, STAT1, STAT2, STAT4, STK10, STK17A, STK17B, STK4, STMN1, STOM, STX11, STX4, STXBP2, SUB1, SULF2, SULT1A1, SUN2, SUSD3, SVIP, SYAP1, SYF2, SYNE2, SYNGR2, SYTL3, TACC1, TACSTD2, TAF7, TAGAP, TAGLN2, TANK, TAP1, TAPBP, TAX1BP3, TBC1D10C, TBCA, TBXAS1, TCN2, TCOF1, TCP1, TCTN3, TDP2, TENT4B, TENT5A, TENT5C, TERF2IP, TES, TEX264, TFRC, TGFBI, TGOLN2, THAP2, THBD, THBS1, THEMIS2, TIMM10, TIMP1, TIMP2, TIPARP, TKT, TLE4, TLE5, TLR4, TM2D2, TMA7, TMBIM6, TMED10, TMED9, TMEM107, TMEM109, TMEM147, TMEM14C, TMEM167A, TMEM176A, TMEM176B, TMEM219, TMEM256, TMEM273, TMEM37, TMEM59, TMEM70, TMSB10, TMSB4X, TMX4, TNF, TNFAIP2, TNFAIP3, TNFAIP8, TNFRSF14, TNFRSF1B, TNFSF10, TNFSF12, TNFSF13B, TNRC6B, TOB1, TOMM7, TPGS1, TPM3, TPM4, TPMT, TPP1, TPR, TPT1, TRA2B, TRABD, TRAF4, TRAT1, TRIM22, TRIM69, TRMT112, TRMT6, TSC22D2, TSC22D3, TSEN34, TSEN54, TSLIG1, TSPAN4, TSPO, TSPYL1, TSPYL2, TSTD1, TTC3, TTC39C, TUBA1A, TUBA1B, TUBA1C, TUBA4A, TUBB, TUT4, TXN, TXNIP, TYMP, TYROBP, UBA52, UBB, UBC, UBD, UBE2E2, UBE2L6, UBE2N, UBE2S, UCP2, UGCG, UNC93B1, UPF2, UPP1, UQCR10, UQCRB, USP15, USP34, USP36, USP47, VAMP2, VAMP5, VASP, VAT1, VCAN, VDAC2, VDR, VEGFA, VIM, VMO1, VMP1, VOPP1, VPS35, VPS37B, WARS1, WAS, WDR33, WDR45B, WDR74, WIPF1, WIPF2, WSB1, WTAP, WWP1, XAF1, XCL2, XRCC6, YBX3, YME1L1, YPEL5, YTHDC1, YWHAH, YWHAQ, ZBED11, ZC3H12A, ZC3HAV1, ZEB2, ZFAND2A, ZFAND2B, ZFAND5, ZFP36, ZFP36L1, ZFP36L2, ZNF292, ZNF331, ZNF451, ZNF830, ZRANB2
Column: DataSheet_3.csv--gene
Caption: 5E . All the differentially expressed marker genes in each cluster are shown in **Supplementary Table 3**  Click here for additional data file

Paper: PMC9497456
